Source: Rummagene, which extracts columns of genes from supplementary tables. Genes are given as human symbols even where the study used another organism, and not in the table's order.

Genes (25): CD14, CD19, CD1C, CD34, CD3E, CD4, CD8A, CLEC9A, CTLA4, FAS, FCGR3A, FOXP3, HBA1, HBB, ITGAM, KIT, KLRF1, LILRA4, MKI67, MS4A1, NCAM1, NKG7, PF4, SELL, TOP2A
Column: 41467_2025_59904_MOESM5_ESM.xlsx-Figure1e-Gene

Genes (18): CXCL12, IFNG, IL10, IL13, IL15, IL17A, IL1A, IL1B, IL2, IL21, IL22, IL27, IL3, IL4, IL6, TGFB1, TGFB3, TNF
Column: 41467_2025_59904_MOESM5_ESM.xlsx-Figure2d-Gene

Genes (121): B3GAT1, BATF, BCL3, BCL6, BTG1, CALM3, CCL3, CCL3L1, CCL4, CCL4L2, CCL5, CCR4, CCR6, CCR7, CD226, CD27, CD28, CD38, CD4, CD44, CD69, CD7, CD74, CD81, CD8A, CD8B, CEBPD, CST7, CTLA4, CXCR3, CXCR4, DUSP4, EOMES, FAS, FCGR3A, FCRL6, FOS, FOXP1, FOXP3, FYN, GATA3, GNLY, GZMA, GZMB, GZMH, GZMK, GZMM, HAVCR2, HSPA1A, ICOS, IFI44, IFI44L, IFIH1, IFIT1, IFIT2, IFIT3, IFIT5, IFITM1, IFITM2, IFNG, IKZF2, IL17F, IL21R, IL2RA, IL2RB, IL2RG, IL32, IL4R, IL7R, IRF4, ISG15, ITGAL, JUNB, KIR2DL1, KIR2DL3, KIR2DL4, KIR3DL1, KIR3DL2, KIR3DL3, KLF2, KLRB1, KLRC1, KLRD1, KLRG1, KLRK1, LAG3, LEF1, LMNA, LTB, MKI67, MTOR, NCAM1, NCOR2, NCR1, NCR3, NKG7, PAG1, PDCD1, PF4, PRDM1, PRF1, RORA, SELL, SH2D1A, SLC4A10, SMAD7, STAT3, STAT4, TBX21, TCF7, TGFB1, TIGIT, TNF, TNFRSF4, TOP2A, TOX, XCL1, XCL2, ZEB2, ZFP36L2, ZNF683
Column: 41467_2025_59904_MOESM5_ESM.xlsx-Figure2f-CD4_T_cells

Genes (20): CCL3, CCL4, CCL5, CD52, CD74, DUSP2, GNLY, GZMA, GZMB, GZMH, IFIT2, IFITM2, IFNG, IL2RG, IL32, NFKBIA, NFKBIZ, NKG7, PRF1, TNF
Column: 41467_2025_59904_MOESM5_ESM.xlsx-Figure4a-Gene

Genes (34): C5AR1, CCL4, CD86, CTSD, CXCL8, FTL, HIF1A, HLA-B, HLA-C, HMOX1, HSP90AA1, HSPA5, HSPA8, ICAM1, IFI30, IFITM3, IL1B, LYN, MAP3K8, MT-CYB, MT-ND4L, NFKB1, NFKBIA, NLRP3, PLAUR, RAP1B, S100A8, S100A9, SOD2, TIMP1, TNFAIP3, TNIP1, TXNRD1, XBP1
Column: 41467_2025_59904_MOESM5_ESM.xlsx-Figure4c-Gene

Genes (12): CCL3, CCL5, CD52, CD69, GNLY, IFIT2, IFITM2, IL32, NFKBIA, NFKBIZ, TNF, XCL2
Column: 41467_2025_59904_MOESM5_ESM.xlsx-Supplementary_Figure4a-Gene

Genes (66): ACTB, ANXA1, ARPC2, B3GAT1, BATF, CCL3, CCL4, CCL5, CCR7, CD160, CD2, CD44, CD69, CD7, CFL1, CORO1A, CTSW, CX3CR1, CXCR1, CXCR3, FCGR3A, GNLY, GZMA, GZMB, GZMH, GZMK, HAVCR2, IFIH1, IFIT1, IFIT2, IFIT3, IFIT5, IFITM3, IFNG, IL2RB, IL7R, IRF4, ISG15, KIR2DL1, KIR3DL1, KIT, KLRB1, KLRC1, KLRD1, KLRF1, KLRK1, LAG3, LEF1, MKI67, NCAM1, PDCD1, PRF1, RORA, S100A4, SELL, SIGLEC7, SIGLEC9, STAT1, STAT3, STAT4, TCF7, TIGIT, TNF, TOX, XCL1, XCL2
Column: 41467_2025_59904_MOESM5_ESM.xlsx-Supplementary_Figure4d-Gene

Genes (31): C5AR1, CCL3, CD55, CD74, CXCL3, CXCL8, DDIT4, EEF1A1, FOS, GABARAPL1, GADD45B, HBEGF, HMOX1, HSPA5, IER2, IFI30, IFITM1, KLF10, MT2A, NFKBIA, RPL36A, RPL5, RPS8, S100A12, S100A8, S100A9, SGK1, SLC2A3, STAT1, VEGFA, ZFP36
Column: 41467_2025_59904_MOESM5_ESM.xlsx-Supplementary_Figure4e-Gene

Genes (73): ACSL1, ATP6V0B, ATP6V1F, C1QA, C1QB, C1QC, CCL2, CCL4, CCL5, CCR2, CCR5, CD14, CD163, CD79B, CEBPB, CSF1R, CSF3R, CTSB, CXCL10, CXCL11, CXCL16, CXCL2, CXCL3, CXCL8, CXCR3, FCER1G, FCGR3A, FCN1, GADD45B, HAVCR2, HBA1, HBB, HLA-A, HLA-B, HLA-C, HLA-DRA, HLA-E, HLA-F, HLA-G, ICAM4, IFI6, IFITM1, IFITM2, IFITM3, IL1B, ITGAL, ITGAM, ITGAX, KLF4, LYZ, MAF, MAP1LC3B, MYC, NCF1, NCF2, NFKB1, NLRP3, NRGN, PHLDA1, S100A12, S100A8, S100A9, SIGLEC1, SIGLEC10, SPARC, SQSTM1, TLR2, TLR4, TNF, TNFAIP2, TREM1, VCAN, VMO1
Column: 41467_2025_59904_MOESM5_ESM.xlsx-Supplementary_Figure4h-Gene

Paper: PMC12102275
